Paper: PMC13722963 (part 2 of 2)
Source: Rummagene, which extracts columns of genes from supplementary tables. Genes are given as human symbols even where the study used another organism, and not in the table's order.

Column: iovs-67-12-65_s002.xlsx-Table_S16-Table_S16_Significant_results_of_MAGMA_analysis_of_POAG
Genes (385): SYT13, PAIP2B, ZNF408, SRFBP1, CRYL1, MED30, GNG12, MCEE, ETV7, TNFAIP6, PACS1, ARVCF, CTSG, CADM2, EIF4A2, TXNRD2, EGFL8, ST7, L3HYPDH, CD276, STK38, PSME4, FBXO7, AP5B1, TFAP2B, GAS7, GPR135, MTAP, PKHD1, ATF6B, TCP11L2, CAPZA2, SRSF3, TMEM123, TEX9, KRTAP12-1, KAT6B, MET, CDK5RAP3, SKA3, MCM3, FOXF2, PPP1R11, PLA2G6, LCT, MYH8, COX15, HOXB2, PPP4R3B, RTN1, COPZ2, SPI1, CFAP36, MECOM, PRG2, C9, KRTAP12-4, HOXB3, MICU2, DENR, JKAMP, YPEL2, FOXQ1, SLC16A8, ALDH9A1, NAGK, LRRC52, METTL16, INPP4B, ARFGAP2, HLA-C, KCNK5, BIRC3, FLI1, TRIM10, ELOVL6, ATG13, SH3BP1, RNASEH2C, KRTAP10-6, SASS6, GRIK3, TRIM15, PPM1A, TRIM39, KRTAP10-11, PDE7B, LRRC39, PCNX4, MNS1, TRIM42, RAC2, HLA-G, PACSIN3, POLR1H, KRTAP10-9, AGAP5, SPRYD7, ACADSB, CDH11, HCAR1, NDST1, HOXB4, SGSM2, TFAP2E, KCNK16, EIF5B, COG4, NPTN, AGPAT1, COL8A1, SKAP2, CDKN2A, CDKN2B, CCR7, P2RX3, KRTAP10-8, MYNN, PSMB2, REV1, MYBPC3, KCND3, FGFRL1, REC114, MUC13, HUS1B, ITGB3, ARHGAP1, MYOZ3, NEB, BATF, CPEB3, TRIB2, KRTAP10-7, PRAC2, VPS26C, LGALS2, NOTCH4, SERAC1, MGME1, TRMT13, FIP1L1, SV2B, TMCO1, MPHOSPH10, CNPY1, RFC4, TSR1, KAT5, HOXB1, DDHD1, SMG6, SLC43A3, CCDC175, MFNG, CALCOCO2, CLSPN, ADH5, CKAP4, DBT, NR6A1, SRR, PSTK, HMX3, ADIPOQ, WDR91, HOXB5, MEIS1, DDB2, PPT2, SEMA3A, COMT, CMA1, BIRC2, SYT1, IKZF5, RTL10, NR5A1, BPIFC, C1orf216, ACP2, SIX1, LIN52, MAFF, HOXB7, PIAS1, COQ6, TSPAN18, MARCHF10, INSYN1, IL17F, IPO8, TMEM140, TSBP1, GOLGA8A, C1QTNF6, TTLL6, CAV1, NEK6, CAPRIN2, TRIM39-RPP21, DENND1A, GPSM3, FOXC1, PSG2, POLR3B, FYB1, SLC35A3, THSD7A, LRRC31, HOXB13, ELFN2, PRG3, SEMA3E, FKBPL, CSTPP1, FZD4, RTCB, RPS6KA5, SNAI2, GHSR, HOXB8, RNF145, PRRT1, ZNF235, OVOL2, RFX7, SEC24C, GTF2H4, ACTRT3, SSTR3, POU6F2, METAP1, TCF19, C10orf53, PSMB7, HEG1, MCM6, SLC1A7, HCAR2, FGF3, C10orf88, AFAP1, ZNF280D, CYTH4, IL17A, AGER, TLK2, CSNK1E, LYPLAL1, MAPK13, TRIM40, GMDS, EGF, ADGRD2, ADH4, RTCA, GNB1L, RPP21, CARD10, FAM161B, AGMO, DNM3, DUSP29, HLA-B, GTF2H5, XRCC2, CLIC5, OGDHL, MGST3, CKAP5, LPCAT4, HOXB6, ALDH1A1, PRAC1, HOXB9, SRBD1, SYNPO2L, KRTAP12-3, FETUB, DDR1, CYREN, OVOL1, ENTPD7, KNG1, ENTPD5, ALDH6A1, KRTAP12-2, CAV2, LRP4, EXOC2, ABLIM2, RBM22, FNDC3B, CUTC, DHRS7, PICK1, UCK2, RNF39, ZNF233, CCDC88A, MNT, KCTD20, NCDN, HLA-A, ZDHHC20, LRRC34, MYOZ1, SORCS2, ITPR2, BBOF1, NR1H3, PXT1, MYH13, TMEM184B, CCHCR1, RNF212, SAP18, NUTM1, KCNK17, ITGB5, ARHGEF12, FAM24A, CDKN1A, RAB44, TNFSF10, MADD, NR5A2, KNTC1, PRICKLE1, SLC71A1, HRG, DGLUCY, ATPSCKMT, HLA-F, SYNPO, AHSG, PDXP, POU5F1, TBX1, ADCY7, SNX5, RUFY3, TMEM135, SSRP1, SPON2, CCDC62, RNF5, STRA8, CDC42EP1, GRIK4, RFPL3, LRRIQ4, SCFD2, TRIM31, LSM8, LY6G6C, HSPB1, RIF1, DCTN4, OXR1, SF3B2, MRPL57, SEPTIN7, KIAA0319L, DAB2, TCF12, TMTC2, LY6G6F, ANKRD7, CNOT12, YAP1, MRC2, ADAMTS15, HCAR3, COL11A1, GGA1, PBX2, TRIM26, SRRM3, GZMH, BAIAP2L2, SHISAL1, F2, PTHLH
